Gene lists read by software from the paper's tables and supplementary files (Rummagene). Names were converted to human gene symbols, whatever the organism studied; row order is not kept.

Genes (11): ESR1, BRAF, NOTCH2, RET, ALK, NTRK3, EGFR, ABL1, NTRK1, TMPRSS2, PML
Column: mmc2.xls-S14-Unnamed_1
Caption: HNSC (head and neck squamous cell carcinoma) (4.1%), and BLCA (bladder urothelial carcinoma) (4%) (**Table S1**)  Document S2. Tables S1–S23

Genes (923): DNMT1, PA2G4, ARSG, FUT4, GHITM, FAM234B, METTL22, OPHN1, ZCCHC14, BPTF, MYO9B, POLR2J2, SFT2D2, SMIM7, DSE, SLCO1A2, CHRM3, ZNF772, FARSB, SEPTIN7, RAB3B, SLFN11, FCHSD2, SF3B1, TMC6, MTDH, NBN, PFN1, UBA2, BTG3, ERBIN, UBE2D2, CORO1C, DYNLRB1, CHMP6, FNBP1, NPEPPS, MECOM, ILRUN, TOPORS, TIGD1, ZNF703, MANBAL, CBARP, LOXL2, NEXN, C19orf47, SMARCA1, SLC25A12, FLNB, PLXNB2, SNX8, MTFR1, SNW1, BRD9, NSUN7, BCAP29, BGN, USP45, AFF1, HSPA4L, SMARCA4, NSL1, B2M, RPL13, GNG10, RPL10, EEF1AKMT2, FXYD6-FXYD2, ZNF655, RPL7A, RPL30, ANKHD1-EIF4EBP3, ARF1, TCP1, CHMP4A, MEF2D, RPL3, RPS25, ZNF547, IL34, CKAP5, RICTOR, COPA, TATDN2, EZR, ST6GALNAC4, H3-3A, COL9A3, ATAD5, SUPT20H, FAM177B, SPECC1, EXOSC1, PPARD, PLEKHA1, DUSP23, PDIA3, TRIM61, HDLBP, INO80C, INTS1, VPS26C, FDFT1, KLC1, TAGLN2, PTPN14, HSPD1, CNPY2, FDPS, ZNF71, GRB2, RCC1, SREBF1, SPEN, STRA6, SELENOH, ETF1, RPN2, TUBA1C, PTK2, PTPRK, OPRD1, HMGB1, MOB3B, THSD4, ARPP19, TIAM1, SLC25A3, CDK13, GOLM1, EDF1, HIF1A, SLC35F2, SF1, LRP8, SUGT1, B4GALT1, RPL37A, AAMP, RPL18A, PKM, ZBTB20, ATRX, CHCHD10, PFKFB4, PPP1R12A, MMP7, STEAP1B, FASN, LYPLA1, GOLGB1, NPIPB3, PSPH, SYN2, NUCLEOLIN, RPL17, ZBTB4, PLXND1, SPINT2, TRIM28, EIF1, TRAP1, LIX1L, GLYCTK, GGH, SUMO2, TUBB, LMO1, SPSB4, AP3S1, MMP14, ID3, BDKRB2, CTNNB1, LMNA, NCOA3, FOCAD, FOXM1, SLC35E4, SLC9D1, ENTPD7, CLN8, IL17RD, ATXN7L3, CLCF1, RPS2, SRC, NDUFA13, PRKAR1A, WLS, ISOC2, KANSL1, CPED1, EIF3H, ARHGDIA, EFCAB13, KMT2C, TANGO6, FZD1, HSP90AA1, ID2, OR51B5, ST7, SULT1A3, ATP5MK, SQSTM1, NPM1, S1PR2, CLTC, CTBS, PPP2CA, RBFOX2, TXNRD1, WDR33, NOTCH1, CDYL, BTF3, CTNNBIP1, TPI1, CERT1, COL5A1, TIRAP, CAP1, C8orf33, ADORA2B, NIPBL, PHOSPHO2-KLHL23, C17orf100, PKD1, CLPTM1, APOLD1, HNRNPAB, PPIP5K1, DDOST, TPT1, PIAS2, POP1, SLC43A3, ACKR2, ARRB1, SYTL4, CTTN, CLPTM1L, YWHAE, GATAD2B, TOMM40, CUTC, PSMD6, GKAP1, KRT18, SPIN1, CAST, LMNB2, EIF3K, HOXD11, CNPY3, NLN, TUBB3, ADAP1, SFPQ, MICAL2, AHCY, SLC25A5, GXYLT2, BRK1, INTS4, TUBA1B, NMNAT3, FAM111B, RPS16, KMT2D, PABPC1, HOXB9, SORBS3, LAMC2, CLEC4F, FXN, CDC42EP4, CENPA, RBM39, METTL24, ABHD13, EIF4G1, TTLL4, UBAP2L, INTS14, PLEKHO2, ARHGEF5, ATP5F1E, MRPL33, RFX4, UBE2O, MND1, RASSF8, ASCC1, HSPE1, RPL41, TIMM10B, F8, ECD, CBLC, EEF1G, INTS3, FAM3C, PDCD6, PHLDA1, PXMP4, TUFM, SUMF1, PCBP2, CPSF6, WDR77, KIF2A, ARHGAP10, NF1, HEPHL1, MAEA, BCAT1, ZNF737, TBCEL, TIMP1, CCDC6, PLEC, XPR1, CCDC144A, KRT8, HYOU1, ZNF664, HSPA5, EPHX1, TAF4, VSTM2L, GUK1, PTPDC1, UBE2L3, ZNF605, NFAT5, MYL12B, RAB9A, PACSIN2, DHRS1, TRIO, NPC2, CYC1, UMAD1, CERS6, AREL1, STK17B, RPL36A-HNRNPH2, RNASET2, RPL11, ITGB4, XRCC1, MAG, EARS2, PARG, RSF1, RPS19, TSLIG1, ABR, GRK2, EIF4A1, GPRC5A, BOP1, ITPR2, ACTN4, HSP90AB1, FGF12, CAPZA2, HSPB1, SRP9, CNRIP1, RPS20, CDH17, MFNG, RCN1, C20orf203, SUB1, FAU, UPK3B, LARP1, CFAP161, SLC16A12, NUMA1, RPS11, SLC35E2B, MTMR8, RPSA, CCZ1B, RBM14, GNAS, MYO6, EDNRB, HSPG2, ISCA1, TVP23C, BICD2, WARS2, ZNF343, F3, ACSL4, TNKS, NAPRT, COL8A1, MYLK3, CARNMT1, CEP112, WNT5B, ATF2, ZBED11, CD5L, SND1, HAUS4, C2CD3, MTMR2, NUCKS1, UHRF2, FAR2, RPS6, PINX1, FOSL1, AGRN, FTH1, RPS15A, PRSS23, NAA40, SDC3, SLC2A1, LAMP2, LRRC74B, RPL6, PGAM1, WWOX, PRDX1, HDAC8, SYS1, SLC25A51, NSRP1, SLC3A2, KARS1, MUL1, S100Z, RBM14-RBM4, TDRD9, FUT8, RPS14, MLX, MTARC1, ELAPOR2, FNIP2, TPX2, SURF4, XPO1, BMAL2, TIMCC, SLC43A1, HACL1, PTPN12, KRABD1, TAF2, LGALS1, SDF4, MARCKSL1, NPTXR, TNFAIP8, SASS6, CHST9, SHMT2, RPL7, SSC5D, H2AZ2, SMG1, STARD10, PLEKHA8, RPL35, PDXDC1, PES1, SLC25A13, GNB1, ALDOA, NTF4, LSM14A, TMBIM6, RBM47, EVI5, RPL5, UBB, DHX40, RHEX, SIPA1L1, CACHD1, CMTM8, LDLRAD3, FKBP1A, DHFR, ATP6V0D1, CLIC4, RPLP1, TMED9, PSAP, RBM8A, DENND10, TOMM5, NFATC3, MAP2K5, MSL1, ATP5F1A, AGO2, TBC1D22A, GTF2E2, FITM2, SDHAF2, PPL, KHSRP, SHISA9, TMX2, HLA-A, MED20, COL7A1, APLP2, NCAPD3, SULT1A4, SEC61A1, KIRREL1, PFAS, GTPBP4, POLA2, TLN1, SMC1A, STEAP1, AIG1, ACTA2, YIPF6, PDPK1, API5, TLCD4, EWSR1, NFE2L1, GCSH, TMEM233, PCBP1, TSPAN9, FXYD2, MRGPRX3, RPS10, RLF, PTPN11, WDR72, RPS29, HOXC10, IGSF11, WNK1, LRRFIP1, LHX6, HNRNPH2, IRS1, CACNG4, TVP23B, NPIPB5, FGF5, POC1B, SCRN2, SSBP2, LARS2, MATR3, EIF4G3, ASTN2, CNKSR3, KDM4E, PAX3, PHRF1, LRP3, SNX29, HNRNPK, CEP170, RRAGA, RHOQ, GALNT8, COMMD7, NSF, EML4, ZFP36L1, CTSC, AKAP13, EFEMP1, STC2, CFAP298, GPI, YARS2, PRF1, CNOT2, FUT6, ARF4, CFL1, NT5E, MTHFD1L, ASB16, GNB5, TJP2, CHFR, STRN3, PAMR1, ELP6, ADGRL1, TEAD2, CDCA5, AK4, ZBTB1, PEX26, SBF1, EXT2, RPS10-NUDT3, LEPROT, HNRNPDL, ST13, PBRM1, HIC2, BSG, ATP5F1B, OTUD6B, KDM5A, TXN, SRRM4, SLC7A5, PTGFRN, MAP3K1, SMC4, YWHAZ, TC2N, MCM7, FBXO34, SUMO3, QKI, URB1, RRP1B, FHOD3, IGSF5, ABHD17B, RTN4, RPS18, ORC4, RPS3, XK, YAP1, AADAC, MDH2, SCO1, PTMA, UPK3BL1, SMURF2, SERF2, FAM120A, TSLP, RNF115, PLD3, PRRC2A, RBAK, PARD6B, DYNC1H1, CHLSN, AGFG1, SEC23A, SLC35A3, MED8, PPFIBP1, TYW2, TFG, FTL, CHAF1A, NXN, TUBGCP2, BCL2L1, MYL6, RPN1, SIL1, CCT3, THRAP3, TSTD1, ESR1, EIF1AX, GUSB, FEN1, TRPA1, ARF3, REL, PVRIG, APBA2, COLQ, SAV1, COA8, CMTM4, COL3A1, CTSD, TCEA1, PRRC2B, SERINC3, LSM2, CHD2, GAS6, ELAC1, UBN1, COPG1, FBXL13, U2AF2, TRIM58, GET1, BAHCC1, ANP32A, HGS, PDCD7, TUBB6, RPS5, GLO1, PTPRF, CCDC122, RPS27, RARA, NRROS, CALU, KLHDC2, ESRP1, ATP5MG, CD44, POLR2J3, SNRPD2, ACSS1, STRIP2, HMGN2, UBC, CCDC80, LAMB1, CCDC85C, CLPP, DGKZ, CAPN2, TCP11X2, GCN1, RHEB, SLC25A43, ZSCAN22, ECPAS, TMEM107, MYOF, RARG, WDR26, DDX56, TSKU, COL6A2, ACCS, LDLR, JUNB, ZNF662, NANP, NAIP, HSP90B1, UCHL3, YWHAG, HILPDA, TNFRSF12A, CUL5, CTNNA1, TRIM16, NUP98, SUZ12, ANKH, PGAP1, ZNF74, HOXB6, SRRM2, ZBTB17, CCDC146, IRGM, NECTIN1, LAPTM4A, RPL13A, LIPT1, DZIP1L, GMFG, EIF4G2, BZW2, UTRN, NFYC, RHBDD2, KLRC4, STAT1, HNRNPA3, KIF1B, NGRN, TRAPPC9, MAPKAPK2, ZNF749, NPLOC4, GOSR1, MED15, NSUN4, PAPOLA, MAML2, TGFBI, TMSB10, NADSYN1, LAPTM4B, KLHL23, UBE2J1, GIMAP2, HYCC2, REX1BD, PTP4A2, SLC45A3, RAD18, FBL, RALA, NCOR2, BRD2, RPL22, TRPV3, CYB5B, RPS23, ANXA3, PDE4DIP, PEAK1, PLPBP, PDE3A, RAN, C5orf46, XPOT, RNF216, TARDBP, RAPSN, EPS8L2, RHOC, NOP53, MTURN, FBXO16, NLK, CAPNS1, EIF2S2, CRAMP1, CAGE1, SNRNP70, MYH9, UQCRC1, PRPF6, SLC31A1, FKBP14, TMEM129, MRPL15, DOCK5, HMGA1, ENTPD4, DYNC2I1, SNX12, HOXD4, RAB3IP, NSD1, HDAC7, IMMP2L, PLA2G10, MB21D2, CPS1, PLEKHG1, RAD51D, CCDC77, TMEM126B, SETD3, DCTN1, VEGFC, ABHD12, PRPF3, HDDC2, DEPDC1B, BBS5, LSM3, SLC25A16, DTWD1, MAPK7, BACE2, LDHB, AGAP4, KIAA0753, FGFR2, TBC1D31, HSPA8, NOTCH2, WDR91, FBXL18, PPM1D, LAMA5, LMAN2, MERTK, PHGDH, SLC1A5, RPL8, DAND5, ANKHD1, ATAD2, RRN3, ENOSF1, TMED3, ATP5ME, CCL15, HSD17B4, MAPK8IP3, DNM2, ITSN2, CDK20, CLCN7, SPOUT1, RAB30, FAF1, PSMA3, SETD2, COMMD1, FBXW2, KLK8, EIF4H, PXN, FAM168A, H2BC17, ZNF852, RPLP0, NSD2, TTLL5
Column: mmc2.xls-S16-Unnamed_1
Caption: HNSC (head and neck squamous cell carcinoma) (4.1%), and BLCA (bladder urothelial carcinoma) (4%) (**Table S1**)  Document S2. Tables S1–S23

Genes (1083): OR2T33, TTC3, YWHAZ, STMN3, DOCK4, TOP6BL, TRIM61, RBM12B, MLLT6, COL14A1, SUPT20H, DBNL, UBALD1, LVRN, CALU, SLC25A43, AK4, PGAM1, NOL6, RAD23B, SNRPD1, AAAS, SEMA3F, CUTC, MARCHF6, TTLL12, NMU, OR2W3, HSPA5, TNPO2, H2AZ1, PPP4R2, HSPA8, CD86, GABRR2, ZNF346, MED26, DISP1, LAMA2, NF1, DNMT1, IPPK, MCM3, AGAP4, HBE1, TMEM131L, DHDDS, NCOR1, PFKP, CDCA8, CDH1, ELK4, HSPA1A, RPL8, COL24A1, SNTB2, SLCO1B3, TOP1, RPS2, DSCAML1, DYNC1H1, CFL1, TMEM184C, TSPAN11, SAP130, PLA2G15, ZMIZ1, CEACAM16, GOLM1, SP140L, TRAPPC9, NCAPG2, SERPINH1, PAFAH1B3, CEP120, RPN2, HDLBP, IGFBP3, SLC6A13, VAT1L, SLC26A4, ATP8B1, TLE5, SRC, BIRC2, SMU1, RPL13A, GNG5, SEC23A, YARS1, ENPEP, PTPRF, TTL, SHISA5, TIAL1, POMP, HNRNPA3, RAB3GAP1, ALG1, LIPA, PI4KA, CITED1, NDUFAF2, CHFR, GAP43, SPINK1, MTCH1, TSPAN3, SSH3, CD47, PEDS1-UBE2V1, RPL6, PIGF, FGF12, FARSB, RDX, ACAT1, BCAP31, CDRT4, FCHSD2, SEPTIN7, TPM3, RPL17-C18orf32, LRR1, SAP30BP, KCNK9, FAM111A, ANXA2, NDUFA8, CFAP20DC, SPINT2, ATP5F1B, RPL5, CD24, EIF1, TNRC18, TECTA, TPTE, PSMA2, TNFAIP8, KLHL35, EPHX1, SMURF2, TYW1B, AXDND1, ZNF704, ZNF622, SKOR1, DNA2, UBAP1L, CCDC170, SVEP1, CD22, WNK1, SERINC1, ASIC2, SLC71A1, HOXD3, OXTR, RPS14, YEATS2, COL4A3, BLVRB, VEGFC, TACC2, CATSPER2, MAP4, BACH2, SPATA22, RPS15A, CARD19, SLC6A20, LRRC37A, WASL, CLPP, CPNE3, PSMC3, PTMA, STRN4, FAAH, SBNO2, SUN1, PHTF2, KIF27, MAML2, SERINC2, GRAMD4, KYNU, RPL12, THBS1, CTSD, SREBF2, CPNE8, AGO3, DNAL4, RPS11, SNAPC1, FGGY, TEAD4, SLC5A12, HIP1, ELOA, PCDH1, TNFSF13B, GABRG2, SRPRA, PPP1CA, DRD4, TMEM59L, RAG1, AP2B1, ADGRE5, RNF112, SNRPB, CD101, EIF4G2, KPNA2, EXOC4, OSBP2, ARHGEF10, SPDEF, TXN, ZNG1E, ITGA11, TJP2, ACER3, POU6F2, RBM4B, SUPT3H, MTSS2, TBX19, EIF1AX, ORC4, NECTIN2, CYBB, PA2G4, AMDHD1, YWHAE, PMS2, BRK1, CRPPA, MYL6, RAB11FIP4, PLOD1, OTOF, PLPPR1, GPR107, WSB1, PYY, SPATA6L, SVOP, CNOT2, ACADVL, RPL10A, CCL14, SRSF2, KBTBD11, MET, PATE4, PITPNB, CCDC12, PDE8A, SCN8A, TKT, TBC1D32, PERP, DDR1, SH3BGR, RPL14, SMAD4, TMBIM6, RPS6KA2, LGALS3BP, VPS37C, ADAM12, DCPS, TMEM225B, KIF4A, MIS18A, LRP8, FOCAD, RPL41, SEMA3E, CMSS1, EIF3E, RAB6A, LINS1, RPS6KB1, CDKN1A, GALNT2, ALK, TXNRD1, CDR2, CLTC, CYSTM1, AKT2, VIM, ELAC2, SNRPG, SMG1, PRKRIP1, TIMM23B, PTMS, ST6GALNAC5, MYH3, RABGAP1L, WTIP, TTLL1, IFI30, TEF, IRF1, TP53BP1, APBA1, CUX1, BABAM2, DEFB124, CTNNB1, CCT5, HTT, CPSF4L, LAMB1, CGB8, ARFGEF2, PPP1R36, FKBP11, EYA2, HEYL, PGAP1, GARRE1, B3GNT2, PRCP, NAIP, HNRNPUL2, UGT2B15, DIRAS3, GGA2, ASB12, KRT5, TIMP1, EZR, UBA2, HTR2C, MSC, NFIX, SYT14, UBR5, SDCBP2, ARL4A, PURB, FLNA, DNAJC15, EFTUD2, DNAH1, RAB7A, WASF1, NBPF14, C2orf66, CACNG1, REG1A, CFAP144, ERBIN, NICOL1, ABAT, MINAR1, TSPAN13, E2F1, RIGI, TTC19, CYFIP1, RPS15, MRPS31, TMSB10, P4HA1, QSOX1, SMKR1, FAM3B, TDRD5, CXADR, MYOF, IL16, FCRL1, BANF1, SBDS, CHMP1A, ADIPOR2, KDM4C, SNRPA1, SUB1, TRDN, WNT16, FIGLA, LSAMP, BASP1, ABCC9, RPS4X, ANXA1, SMOX, GALNT11, CDH8, CCDC33, OR2T8, TOMM20, SEC61A1, RPL29, SNCAIP, RFFL, CALR, B4GALNT3, ILF3, MAGED1, RPL3, LRFN1, OS9, DTWD1, LRRC59, CS, TCEA1, CYREN, EIF3CL, HOXB3, TGM2, VPREB3, IL20RB, LIMD1, RAB38, COL18A1, CAMSAP1, L2HGDH, RPL39, WDR82, WDR5, C9orf40, PITPNM3, MKX, VRK2, PPIA, CALM2, CYP24A1, TUBB, AXIN2, OFD1, ALOX15, PKD1, NELL2, FSCN1, LMO7, RHEX, POLR2E, PDE4DIP, SF3B2, ANK3, NAP1L1, HNRNPU, CYCS, MGLL, FMNL1, CBX3, SUGCT, BSG, SSPN, RPL28, NTN4, NME1, FCHO1, OXCT1, HSPD1, AK7, UXS1, ARGLU1, ACTN4, PARL, VAMP2, NUP62CL, ST6GALNAC6, RPS21, BBS5, RPL30, AGMO, JAG2, NMNAT3, SLC4A5, C1S, SLC25A12, UGCG, UBA52, LARP1, NINL, KRT8, USP22, PCP4, MRPL30, F11R, SLC22A15, HBG2, RPS5, PRAG1, KLK7, GASK1A, AGO2, ACVR1C, ARPC2, ZNF562, KCTD5, TOP2A, LOXL2, RPL22, WDR33, CYP27A1, ATP5F1A, HSPA9, MOCOS, TUBA1A, HNRNPH1, DNAJC3, CTNNA1, SPTBN1, CELSR1, HLX, CFAP251, SELPLG, PYGL, HSF4, SSBP2, CYB5B, UGT2B17, FOSL1, NEU1, PRR5L, ADGRG6, PKIA, HSD17B4, NBPF1, HOXD8, SLC4A1AP, C16orf89, USP49, TRPS1, POLDIP3, FADS2, CHMP2A, ORC2, ABCC2, POM121C, GNGT1, KLC1, FAM171A2, CHD4, KCNQ4, HNRNPA1, GTF2H2, LRRC7, PHYHIPL, SLC15A2, GAA, LRRC37B, JDP2, AHNAK, HMGN2, GRN, AQP4, CSE1L, RERE, CLSPN, CDK17, RASA4, DAZAP2, RANGRF, TM9SF1, ANKH, UBAP2L, CDCA2, PALS1, RBM44, ATP5PD, GPX2, UBE4B, HOXD9, FBXW10, LRRC49, CTSC, TMEM178B, ANKFY1, ZNF664, THOP1, ID3, SPARC, SLCO1C1, GFI1, VMP1, ARHGEF3, MAP4K4, RPS13, SNTB1, UBA1, SMYD3, FAM168B, F2RL1, SOX7, ST8SIA5, KCNE5, MGAT1, CFAP299, LEMD3, SUZ12, DUS3L, TENM4, IFT81, ASTN2, TRPC4AP, RBAK-RBAKDN, RWDD3, FAM168A, MAD1L1, SMCO2, ETHE1, XPR1, CLSTN1, RPTOR, PLA2G1B, CCDC85C, TK1, RPL19, PDZK1, RNF139, BCAS4, ERC1, ITPRID2, DNHD1, DHX37, GIMAP1-GIMAP5, LRRC42, CRLF3, ELOVL7, CDKN3, RABGGTA, CSPG4, PPIB, RPS28, PRPSAP2, NXF2B, SNU13, IMMP2L, CTTN, SLCO1B1, EIF5, SAE1, FYB1, PUM1, NDST4, ALDOA, ZNRF2, SEL1L3, ARPC3, POGZ, MYO10, GOSR1, PPP3R1, SLC43A3, PGD, MECOM, MAGT1, HSP90AB1, COA8, STK24, ENOX1, RPL32, HSPA1B, SLC1A2, C5orf15, ZNF638, COX6C, GRINA, FBXO10, GAB2, JPT1, RANGAP1, TUBB3, SREK1, SUMO2, PPP1R16A, PIGX, C19orf38, TOM1L2, C12orf42, FAM53B, HNRNPL, RIC8B, PDCD7, IGSF11, GNB2, KRT18, MOB4, CDC50A, THEMIS, USP53, TK2, RPL18A, SUCNR1, CRK, ASPG, GLOD4, RPS12, UBE2D3, PLCB1, PHLDA1, KRT17, HECTD1, PKM, GLDN, IFT43, TRAPPC2, LDLRAD3, SNX9, OR2A7, FLNB, GTF2IRD2, EIF5B, APMAP, ARHGEF2, DNAJB11, UBC, CHPF2, DBNDD2, SMG7, CRHBP, RPL9, ARFGAP3, COL5A1, SAXO1, SHLD2, ANLN, EPB41, RAB2A, SRSF6, IGFBP4, NHP2, CRISPLD1, CTNND1, CEMIP2, NLN, ZNF395, USP32, PLA2G10, MAP2K1, PAWR, GLUD1, POR, RPS23, PPARG, PVR, WDR72, MRPS18B, CASK, BST1, EIF3C, FEZ1, ITGB3BP, TSPAN31, ABCA9, CD59, PTPN13, RPL17, PTPDC1, DDN, SLN, PXYLP1, PLEKHG2, PRG2, NOL4L, HM13, SNW1, CHLSN, RPL4, PACRG, FSTL4, RBM25, CTAGE8, OAZ1, IARS2, XCL1, COLQ, RRBP1, CFAP45, BATF3, RBAK, CHRM3, CLIC2, RPS7, PRKAB1, GNB1, CMTM7, EEF2, EXOSC3, LRRC41, CADM1, CATSPERB, SOD2, NPIPA8, C19orf33, HYDIN, CDC42EP2, NXF2, PRB3, MICALL2, PINK1, APBB2, FKBP8, GNMT, EYS, GRK5, PABPC1, MATN2, KCNA6, PRRC2B, SETD3, FAXC, SCRN1, TSPAN6, GYPE, HOXB7, IRS2, KMT5A, EQTN, VN1R1, GPHN, ARSB, GPI, NRDC, INTU, UPF3B, MTMR2, RHOT2, YAE1, RPL37A, STIP1, NXNL2, FKBP4, ME1, MAB21L3, VPS39, COX8A, ANKRD11, PIWIL4, ZNF598, CD74, CALHM6, SYNDIG1L, DPY19L4, PANX1, EFCAB3, MSI1, ELFN2, ARMH4, CD177, VHL, ERCC6L2, OSER1, GPR158, NEMP1, MICALL1, PPP1R1C, TPI1, SF3B1, TMEM126A, IPO11, MXD3, TRPM4, CDK11B, PKHD1, SRGAP1, RPL13, RPL37, RPS27, RALA, AAR2, APP, IRAK1, TMEM200A, SUPT5H, RAD51B, ADCY1, CCDC144A, OVGP1, TUBA3D, TFDP1, TLK2, PTGES2, FRMPD2, MCCC2, CLDN18, FOXO1, GIMAP1, SCRN3, ERGIC1, CHN1, PLAU, ROR1, CYTH3, TAF15, PDE6G, SMIM17, AATF, SLC25A5, BAG6, ADGRL3, C19orf44, RPL38, GDI2, ANKDD1A, IPCEF1, GANAB, KRABD1, XPO6, AARS1, NSD1, LIF, RPS6, RAPGEF5, LRRFIP2, HOXC4, HFM1, CTNNBL1, ARHGAP39, PRMT5, CMYA5, AP3B1, POLD4, DNAJB4, HEATR5A, CNOT1, ZNRF3, COL9A2, YME1L1, SAXO4, PSMB4, XRRA1, RNFT1, ELOVL1, CCDC146, TOP2B, CDK5RAP3, IQGAP3, BDKRB1, NEDD8, PLCG1, RIC3, EXT2, LNPEP, ZBTB5, GLCCI1, EIF4B, HLA-A, EPHA2, TRMT2B, TGFBR2, HNRNPUL1, MAST2, CCDC91, PLEC, TOR1AIP2, TAGLN2, PSAP, GAL3ST1, SCFD1, BEAN1, TUBA3E, CLASP2, YBX1, LRRTM4, HYCC1, SDHA, SENP6, FN1, MTURN, LDHB, ADGRV1, ZNF780A, PPP2R1A, NUCKS1, PTN, MPRIP, MFSD1, EMP1, MICU1, MAPK1, S100A6, CNOT8, ZNF445, AGBL4, RPL23A, LRP4, SKP1, WDR6, SRP9, KLRK1, SPOUT1, LRRC37A3, MLEC, PILRB, MTG1, SSR1, EIF5A, MATR3, RASA4B, KAT2B, SSB, LDLR, RAB1B, OR2B6, CNTLN, BCAS3, RPLP1, SLC6A16, SLC7A5, COL28A1, IER2, CALB1, GOLGA3, METTL21A, PSMC5, TRRAP, RPL7A, TUBA8, ENAH, CDK14, PDHX, CTBP1, ADAMTS20, TBX15, ZNG1A, ELAPOR2, PDCL3, SURF6, SRSF8, HP1BP3, SQLE, TPM2, MRPL15, SURF4, TMEM212, WDR70, CST3, ZDHHC11, LGALS1, PRDX4, DUSP6, SEC22B, TMCC1, LRRC69, SNX30, C2CD3, CDK4, SLC44A5, KMT2A, BRIP1, DDX5, CAPN2, LYZ, TPTEP2-CSNK1E, NPIPB3, CAPN12, CD96, ANXA5, ATP5PB, TCP10L, RPRD2, LRRC37A2, POU5F1, COLEC10, C20orf203, ZNG1B, CXXC5, MYLK, GGNBP2, HIF1A, SLFN12, FAM177A1, NUP210L, NME1-NME2, DDX47, HNRNPC, FANK1, KDM5C
Column: mmc2.xls-S16-Unnamed_3
Caption: HNSC (head and neck squamous cell carcinoma) (4.1%), and BLCA (bladder urothelial carcinoma) (4%) (**Table S1**)  Document S2. Tables S1–S23

Genes (784): FKBP9, APBB1IP, NUP188, EXOSC10, MRPL4, RPS16, RPL7, FMC1-LUC7L2, EEF2, ARF3, RPL3, COA6, PRKCH, KRT18, RPL31, ASH1L, BNIP3, RAB5C, EIF2B5, ANKH, CBX3, CTSC, GBA1, NCOR2, APOL1, DGLUCY, HSPA1A, GREM1, DDX39B, SAMD11, IQGAP1, RPL18A, PSMD8, PEBP1, CCDC88C, EYS, DCBLD2, ANXA11, RPS9, PPIF, EDEM1, EMC3, PTPN14, LRATD2, PGAM1, CCDC33, TENT5C, MSN, EPS8L2, NBR1, RPL24, DOCK3, RRAGA, ATP1B1, IL10, FLII, ANKDD1B, AXDND1, DEFB126, VPS37A, CCT5, SEPTIN7, HNRNPH1, RPS18, INTS1, SEC14L6, ADGRL2, FBXW8, CNOT7, LMAN1, BRK1, RPL11, EPHA2, BTG3, GOLIM4, PLCD3, LGALS3BP, GAPDH, CLDN18, CAV1, KPNB1, CD53, PDE5A, ADAM19, TDG, COPS6, CNGB3, APP, EWSR1, PPP1R15A, GOLGA3, RPL37A, ORMDL3, MLEC, AK5, CALR, EHD2, SRRM2, EIF4A1, HK1, H2AZ1, PSAP, RABGAP1L, RPS8, CDH1, COL4A1, SLC39A7, CD59, NCR1, MBD6, ATP1A1, FGD4, ARHGAP29, NAT10, IPO5, PPHLN1, CTNNA1, CYB5B, CCN1, CTSL, LDHB, GNGT1, CCT8, COPB2, FOXRED1, CCND1, GRK2, NIBAN2, RPL23A, DNAH3, CELF4, LAMA5, AFF1, KHSRP, BTBD1, BLOC1S6, CCNI, AAMP, IGF2R, AP2M1, MYO9B, PRSS23, PDE1C, ARF1, RPL7A, ST14, PRELP, MYDGF, CKB, RPS3, F8, EMD, FANCI, RPN2, EIF2S3, QSOX1, MCRS1, PPP4C, DDX47, KPNA2, PTBP1, ANKRD16, CAPN1, ANXA1, ACTR3, BTBD7, ABHD12B, ACLY, ORC4, ATP6AP2, CAP1, PKD1, SAMD4B, ASXL1, SUPT5H, GIPC1, CD55, PSAT1, ATP6V0E1, SINHCAF, PRELID3B, CADPS, EIF3F, GSTP1, B4GALT5, DNHD1, BSG, ARHGDIA, CNTN5, RPL13, ALG1L2, GANAB, CKS1B, EEF1D, IFIT5, PIGB, SOD2, BOP1, ARL6IP1, DDRGK1, CAPN2, SEPTIN14, MPRIP, HLA-F, ATP2C2, ITM2B, SLC25A3, CCDC137, EXOC5, FADS2, RPS2, KARS1, ATP6AP1, ESYT2, LSM4, PLEC, ID1, LRRC27, DBN1, COPZ1, MTHFD2, KLF5, BCAP31, CCDC85A, CAV2, CLSTN1, AXL, ELF4, IRAK1BP1, KLHDC10, SPINT2, LGALS1, RPL36, HMGN2, SACK1H, CNOT1, ABCC9, VCL, PPP1R9B, PSMD13, COL5A1, RPL4, RNF213, ADAR, CEBPB, IFITM1, DAND5, CD226, EIF2AK1, RABGAP1, MYH9, ANXA2, GJB7, CPLANE1, HNRNPA3, PDIA6, CSNK2A1, TAGLN2, AK2, RPS6KA3, MIDN, PRRC2A, ATP5MJ, ERH, CCDC80, CAMSAP1, EIF4G1, ATP5F1B, HEBP2, HMGB1, CHRM3, GSPT1, GCNT3, HNRNPAB, CEP250, ARMC5, PDRG1, CRLF3, GCN1, CLIC2, CALM2, RPL38, JUND, EIF3A, BIN1, MYOF, SRPRA, ADAM9, POLR2A, CYP2F1, COX5A, AKT1, RPS4X, HDLBP, MYH14, PRKCSH, CDV3, IPO7, AKAP13, NOL10, ARPC2, MZT2B, PRKDC, RACK1, RAF1, SETMAR, DPAGT1, CHIC2, RPL30, ACTR1A, HIBCH, NCAPD2, RPL35, HNRNPK, FER, CSK, DDB1, FARSB, HDGF, ACTR2, AP2B1, PTPRF, SHMT2, HMGN1, ARL17A, ADAM15, POR, TNFRSF1A, FLNB, GRN, ADIPOR1, COL6A3, G3BP2, TLN1, CD151, HLA-DQA1, CFAP52, HNRNPD, HNRNPC, RAB7A, CTDSP2, CLUH, CDK12, C1D, CSDE1, IL15, KAT6A, P4HB, SMARCC1, SYMPK, MELTF, FKBP1A, NONO, GNB1, NPM1, LAMC2, CPSF7, RPS4Y1, ATG10, CD37, FASN, RAD23A, EPHX1, NAA50, MLF2, MBD3, HSPB1, EIF3B, DYNC1LI2, FGFRL1, MXRA7, PSMD1, ARHGAP11A, FJX1, PILRB, NCSTN, RNF185, EIF3H, HSP90B1, LRPPRC, PLEKHH3, APOL4, PSMD3, HLA-C, KTN1, CHCHD2, CLIC4, RNF19A, TPI1, NFE2L1, CTNND1, DBNDD1, FABP5, FOSL1, ATXN10, HERC2, KIF26B, JPT1, LHFPL2, CUX1, NDUFB9, DTWD1, CD9, DIAPH1, B2M, CCDC15, RRN3, BBS5, RPLP0, PPCDC, FASTKD4, SPTAN1, RPL41, AKR1C2, HNRNPA2B1, SNRNP200, NDUFV1, HMG20B, ASTN2, ARPC5L, RPLP2, HSPA9, HSPD1, MT2A, DCAF11, GPX1, DKK3, PHPT1, RHOC, GOLGA8B, CKAP5, ATP5MC2, AK4, MSL1, CCNK, NUMA1, BHMT, EEF1B2, ATN1, CERT1, CABLES1, FGF2, KMT2C, DLAT, CALM3, CHD4, OTUD7B, CYP3A7-CYP3A51P, HNRNPA1, MCM7, SF3B1, HLA-B, MIF, COX16, RPL19, BEX3, BRD2, MAD2L2, DNAJB6, RNF31, ACTA2, RPL12, DONSON, CTSD, CNPY1, LIMA1, KRT19, DCTN1, EIF3C, PSMD2, MARK4, FUS, ITGA3, UPF1, LONP1, HIPK2, RASA4B, ANXA4, PDXDC1, DOCK1, ATP5MC3, CMTM6, SLC3A2, RPL37, COX6C, H2AZ2, PEA15, EIF4B, ENO1, HOOK2, KRT17, CPNE2, NWD1, CREB3L2, FAT1, OAZ1, HDAC1, ATXN2L, CSE1L, EEF1G, NOP10, AOX1, OGT, ATP5F1A, RAN, MYL12B, PARP1, RPL26, NDST1, AGR2, NCOA3, FKTN, LMNA, INA, DCAF15, COLGALT1, MAP4, CTNNAL1, AK3, AHCY, RHOA, LTB4R, HYLS1, PPIA, NAMPT, GOT1, PLXNB2, DDX5, PDPR, CANX, MGAT5, NFASC, CDYL, GUK1, ACADVL, NME1-NME2, DDX54, LSM7, RFTN2, NPIPB3, CHML, PAICS, CAPNS1, IFNGR2, CEP44, FOCAD, GLUD1, ABHD14B, CRIM1, C6orf136, PALD1, EIF5A, SNRPG, DEK, FBL, SOX30, HSPA1B, DDX17, CYC1, H3-3B, CIRBP, LARP1, PFKP, NBPF15, MCL1, BZW2, POLR2J2, FAM91A1, CCDC102B, GDI2, NUDT15, GOLGA2, GALNT5, MCM4, EIF3CL, DYNC1H1, PFKL, LASP1, BUB3, CCT4, ADK, ACTN1, HNRNPUL1, DDOST, BTF3, ELK1, GPKOW, BAZ2A, BCL2A1, AREG, AGRN, DPP3, DNAJC5, NBPF10, ATP5MG, ADIRF, ALDOA, EPCAM, FZD4, TRAF7, CSNK1G2, DDX43, ACTN4, GABRR1, FGF12, CCL26, ATP13A3, MUS81, APLP2, MICAL3, RPS24, KLRG2, POLR2J3, ASPH, ANKRD10, CERS2, SNRNP70, MRPL15, CD46, PPP5C, HADHA, CDX1, HSPA8, IKZF1, PAPSS2, GOLGA8A, NPIPB5, HNRNPU, MARCKS, MACROH2A1, EPN1, DRAP1, NDUFS8, SETX, PA2G4, LAMP1, PSPH, MAF1, FAM241B, CCDC85B, FBXL14, ENSA, CA12, EPHB2, CHD3, HSP90AB1, MYL6, DEDD, H1-2, FHL2, HSD17B6, SWI5, RPL22, KHNYN, SERBP1, HNRNPF, NME1, RABAC1, CLIC1, DAZAP1, GARIN5B, NAP1L1, HLA-A, ADAMTS18, RBM25, FOXK1, CKAP4, AARS1, COX7C, SLC25A51, RPL9, R3HDM4, HMGA1, HECTD3, MRTFB, CELF1, CTTN, CD63, CHD5, NQO1, CFL1, FKBP6, GATAD1, FARSA, RPL6, PRDM4, ATP2A2, FKBP8, FBXO3, CCT2, CRAT, ARPC1B, MTHFD1, NASP, MNAT1, EIF4H, PTMA, CAPZA2, LRRC59, RPS28, CALU, PGK1, ACTG1, CELSR2, MCM2, PRRC2B, CKLF, CHM, ALDH16A1, GOSR1, NDUFA10, AGFG1, PROX2, TMBIM6, CAPRIN1, SH3D19, HNRNPL, FURIN, CD164, TPT1, ALKBH4, DCK, S100A6, HNRNPA0, CDC37, MAN1B1, POLE3, RPS5, CERS6, ACADSB, IGSF11, NACC2, CHD1, PKM, EDF1, AKR1C1, FYTTD1, CYTH2, ITPR3, LDHA, ENTPD1, ATF4, ATAD2, CD44, PAFAH1B1, CDC20, KHDRBS1, SLC27A5, CNOT4, DHX30, FLNA, RPL39L, RPLP1, MYO1C, COX4I1, CFAP298, ATG101, SLC38A1, MMP23B, RPL8, EZR, NCLN, EPRS1, HSPA5, SHISA9, RPS21, GPI, ITGB4, PFN1, MZT2A, ADAMTS1, RPS12, INPPL1, MMP14, NUCLEOLIN, EVC, CAB39L, MAGT1, TMED2, SELENOH, PERP, ARHGEF35, RPS27, MATR3
Column: mmc2.xls-S17-Unnamed_1
Caption: HNSC (head and neck squamous cell carcinoma) (4.1%), and BLCA (bladder urothelial carcinoma) (4%) (**Table S1**)  Document S2. Tables S1–S23

Genes (780): MACROH2A1, RPL17-C18orf32, TM7SF3, THY1, RAB5C, UBE2D2, MARCKS, BSG, USP22, ZNF207, RPLP1, GPX1, MED24, EGLN2, PSPC1, TEAD1, RPL35, CHMP4A, CTSB, RPLP0, UGGT1, PRSS23, ERH, UBE2Q1, REEP4, SND1, TMA7, HMGB2, SMARCB1, GANAB, NME1, MYO1D, KRT18, TRIM8, DNAI3, PABPC1, POLR2A, ORC4, YKT6, SRSF1, LRRC37A3, SLC3A2, NUCLEOLIN, SPTAN1, SH3D19, FASN, HSF1, RPS8, ST13, U2AF1, TMEM69, CNOT12, RPL6, DDX1, SEPHS2, WDR1, NAA50, TCF3, HMGCS1, UQCRH, HMGN2, LTO1, MAB21L3, PHLDA1, SH3KBP1, MFSD12, LY6E, RND3, CD59, SLC12A7, PNMA1, OPTN, PPP1R10, JUNB, NR1D2, SMARCC1, LYPD1, CHM, NME1-NME2, NUP188, UBAP2L, LGALS1, PLXNB1, TUBB4B, NELFCD, PRKDC, RAB5B, ZNF471, PTX3, WNT5B, RPL22L1, RAB27A, SLC7A5, SREBF2, CCT7, RPL8, SIRPA, CXADR, ILF3, PCBP1, SCEL, TMEM135, RPA1, KRT19, ST6GALNAC5, SET, TMEFF1, RRP8, XPO1, P4HB, METAP2, MUC16, SPDYE1, IFIH1, SERPINB6, NCSTN, CMTM4, CHRM3, DPY19L1, LMAN1, XDH, NCEH1, MAST4, IGSF9, H3-3B, LUC7L2, KRT7, EIF5A, FUS, S100A2, REL, PDIA6, SERPINH1, TMED9, USP33, POM121, TET2, VPS45, RPS12, TUBA1A, DCBLD2, SSR4, TOMM20, SCD, SNRPF, YBX1, SDC1, ATP5PB, SF1, NACA, SLC24A2, ITGB4, NKAIN2, SLC2A3, RPS19, TMX2, SLC5A6, WTAP, SLC35D4, MKI67, SRRT, ILDR1, EIF5, TNPO1, LDHA, MAP4, HSPA8, TENM1, STC2, VIM, FSIP2, CLIC1, RAN, PEX1, SAP18, NOP56, CAST, MET, LAMA5, SPATS2L, TENM4, PHPT1, THG1L, TYRP1, TUFM, RPS15, MSANTD3-TMEFF1, SNRPA, SNRPB, PPIA, PSMF1, RBM8A, DYNC1H1, SPRY4, MLEC, SRP14, SNRPD1, BID, DCLK1, SLC16A3, GNAS, TRPC4, ZNF217, PHIP, TALDO1, HMGA1, HLA-B, THOC3, ALDOA, ZNF630, NEB, SMARCD2, STK32C, C4orf36, NBPF12, DCTN1, SPTLC1, RAD23B, NT5C2, RPL37, PAPPA2, THOC2, H3-3A, PRPF40A, PDXK, TRA2B, NOMO2, OFD1, ROBO1, PKP3, NECAP2, NCOR1, FLOT2, PLXND1, KYNU, GADD45GIP1, SNX3, RBBP5, MYL6, SYCE1L, TAGLN2, HSPA5, ZMYM3, SLC4A2, HDGF, SORT1, RPL18, ZNF726, RPSA, NRL, DNAH3, STAC, LRP5, SMYD3, SURF4, RPS13, VDAC2, STAT1, RPL24, DHFR, RPL5, INPP1, VDAC1, CYFIP2, TMEM132B, ARF3, SPIN1, RPS9, HUWE1, GOSR1, YBX3, PPIB, COX6C, SQSTM1, ITGA5, MAP1S, IRAK1, ZNF146, NADK, PTGES3L, RPL7, MROH1, RAB7A, KPNB1, SLC39A4, RPS20, RPL39, CYRIA, UBB, CMTM7, IPO7, IMPA2, RPL22, UCKL1, ZSCAN25, RPS16, TAOK1, CAPN1, EI24, CYC1, CIAO2B, RPS27A, TFPI2, LUC7L3, SHISA5, RPL23, RPS11, LRIF1, TIMP1, RAB33A, ZNF446, PKM, RPL13A, NUP210, COX6A1, NSD2, OSBPL8, TAF6, POLR3K, EIF1AX, RPL7A, PKD1, EIF4B, ZC3H15, TCF24, EPS8L2, RPS5, ZMPSTE24, MYO1B, FXR1, WDTC1, FHL2, RPS4X, TRIM28, TMEM50B, NAP1L1, DIAPH1, RAC1, PLA2G10, NIPBL, PARK7, PLCB3, ANXA5, MAP4K4, YWHAH, RIPOR2, SMARCA4, PLEKHG5, NDST1, DBNL, RPL36, HECW2, PPA1, IL19, RANGAP1, MYO10, STAU1, PRRC2B, GRINA, LAMB1, SUPT20H, PUF60, PPP1R15A, ITIH6, NOMO1, YWHAB, RPL36A, FLNA, NMT1, EFCAB14, RRP7A, PFKP, RAB1A, PNRC2, SF3B1, CTSD, TTC7A, DOK6, CCT4, RPS14, TINAGL1, UBE2D4, LYPLA2, PLAC8, SPAG1, SEC11A, RPS3A, SLC39A1, STRA6, AKR1C1, RPL3, RPS24, NIBAN2, TPI1, FAM90A1, RPS10-NUDT3, RPL4, EPN1, HNRNPA3, RPS15A, SF3B2, CFL1, ST14, TPCN1, XKR7, WARS1, POM121C, PODNL1, RPL14, RPS2, KIF5B, RCC2, PTPMT1, COMMD1, SUZ12, CUL4A, LMNA, MRC2, UFC1, PRPS1, S100A10, GPI, STX16, PRKAA1, PSMD14, GRB10, PPFIBP1, ITGA3, CAVIN1, OGFR, HERC2, WASHC1, KLK14, TMSB4X, NLRP7, TXNRD1, PAICS, GABRA3, JDP2, UBE2C, TPM4, MMP2, SPAG9, IPO8, TPX2, NOLC1, TPD52L2, HNRNPA1, SNRPG, GTF2A2, GCN1, SLC71A2, PKP1, EIF4H, MCM4, UBE2Z, EPAS1, PHB1, RPL41, PSMD3, PIGT, PRELP, NMNAT3, RPL30, CNTNAP5, CTDNEP1, KRI1, PRRC2C, PSMD11, RCN1, TARDBP, CEMIP2, YWHAZ, CLIC2, PATE2, RTN4, PRIM1, RPS18, TPTE, XRCC5, SERF2, DLG1, SSRP1, TMED2, GLIS2, RPS6KA5, IL34, UCHL3, TMEM190, EN2, SUPT16H, TXLNA, MMP14, SLC9C2, NGRN, TOP1, RPL15, PRKCSH, LAMP1, GRHPR, CUX1, TNFAIP2, TKT, RASEF, PSMA2, SLC6A16, PYGB, SRSF5, SSR2, CCDC7, YIF1B, MPRIP, ST6GAL1, KLRG2, RRBP1, PLEC, TLN1, RPL11, MFSD1, SNRNP200, ZNF596, RPS29, ZNF106, GALE, EMCN, SEPTIN7, KRT8, TRNP1, PRF1, HDLBP, RPL28, MAPRE1, TXNL4A, RPS27, HSD17B11, OAT, S100A11, SYNGR2, SLC25A3, OXA1L, TRUB2, ZNF598, ZCCHC24, PYROXD1, SLAMF7, SDHD, CRIP1, SAXO1, RPL18A, TMBIM6, RPS28, PCBP2, SMG1, RPLP2, TXN, TGFB1, SPARC, TECPR2, ZNF562, PLOD1, HLA-A, SUCLA2, FANCI, RACK1, PIN1, UPF3A, NUP93, PARP4, TIMM44, RPL37A, NF1, LAPTM5, RPS6, YWHAE, CD9, OOEP, RPS17, PRKCA, PTPA, IMPDH2, LMO7, FTH1, PWP1, SEC61A1, TPRG1L, MTX1, SLC1A5, WAPL, GPS2, COL17A1, LIF, JAK1, NEUROG3, EGR1, RPS3, RAD18, MLLT1, TMLHE, RPN2, YEATS2, MCM7, H2BW1, SLC7A6, MZT2B, TRAM2, ANAPC5, U2AF2, SH3PXD2A, HNRNPUL1, EPG5, TOP2A, TUBA1B, DCDC1, NCAPD2, MRPL37, ENTR1, UBR4, PIEZO1, TRAPPC10, SEPTIN11, MAVS, UBXN1, SLC22A15, UBA52, RNMT, LMF2, GSX2, RBM3, LASP1, SPCS3, RPL12, PRRC2A, SF3B4, RPS26, STT3B, RPL10A, USP6NL, MICB, SIX4, PRPF6, SLC8A1, TM4SF1, NOMO3, RPL17, PIGK, TRAM1, KCTD18, TGOLN2, TRIM74, HLA-DQB1, SIPA1L3, YLPM1, NGFR, TAF15, CHML, PAMR1, GNL3, PLAU, FGF12, RPL38, TOMM40, HSP90AB1, GSTP1, UBE2H, RBM39, RPL19, UBA3, MT2A, UBC, SUMO3, TPP2, CNTN5, RPL13, SON, EEF1G, SDHA, THRAP3, NOP10, SLC39A7, RPL9, SLC44A5, CDC50B, PPP4C, UBE3C, HSPG2, HSD17B6, RPL23A, UIMC1, S100A6, PDIA3, SRF, STAG1, ZBTB25, MRPL14, LRP1, PPP2R1A, SOX13, SDCBP, FBXL12, TP53BP1, KLHL3, TMSB10, STT3A, RPL10, NUP205, MSC, RPS6KA1, UCHL1, GLS, UBA1, DMGDH, HNRNPC, PTMA, PHLPP1, RPL27A, RPL32, INTS1, SRRM2, LIPA, SFPQ, TPT1, ZNF680, WDR75, SELENOS, GJB7, PELP1, OSBPL10, TRIM73, WDR33, TNFRSF10B, RNF213, NONO, HNRNPK, PTPRE, EMP1, RPL34, HMGB1, CALU, CTAGE9, DDB1, SETD5, CDYL, H2AC19, PLEKHO1, KDM5A, RPS21, TXNL1, TCF20, TSHZ2, NME2, PFN1, SHC1, FERMT2, DZIP1L, NSD1, ARHGEF2, ELAPOR2, RABL6, RFTN2, MGST1, IMP4, PVRIG, RPS10, HNRNPL, TUBB, CCN1, PSMD7, SLC25A5, FOCAD, ZKSCAN7, TMEM163, HLA-DMA, SLCO1A2, ZFP36L1, NIPSNAP1, SZRD1, RPS23, PLXNB2, RPL31, MYL12A
Column: mmc2.xls-S17-Unnamed_3
Caption: HNSC (head and neck squamous cell carcinoma) (4.1%), and BLCA (bladder urothelial carcinoma) (4%) (**Table S1**)  Document S2. Tables S1–S23

Paper: PMC7044684 (part 2 of 2)
